Paper: PMC12494716
Source: Rummagene, which extracts columns of genes from supplementary tables. Genes are given as human symbols even where the study used another organism, and not in the table's order.

Column: 41598_2025_Article_17837.nxml-Table_3-Sample_ID
Genes (17): FAU HTR1E RPS13 RPS15 RPS16 RPS17 RPS18 RPS19 RPS20 RPS21 RPS23 RPS24 RPS25 RPS26 RPS27 RPS28 RPS29
